Paper: PMC9405592
Source: Rummagene, which extracts columns of genes from supplementary tables. Genes are given as human symbols even where the study used another organism, and not in the table's order.

Column: biomedicines-10-01947.nxml--GENCODE_ID
Caption: reslizumab, sarilumab, satralizumab, aminophylline, oxtriphylline, metocurine iodide, doxacurium, tubocurarine, decamethonium, metocurine, pancuronium, and pipecuronium (**Table 3**)  Drug repurposing candidates for depression identified using a genomic-analysis-based approachIL6RIL5sFTLFTLCD3DADORA1CHRNA2
Genes (64): IL13, VAV3, FCER1G, TLR1, IL2RA, TSLP, HLA-DPA1, IL33R, RNF8, SLPI, PSAP, FTL, GLI2, PIK3CD, D2HGDH, PRKCE, IRF1, ZNF614, GATA3, IL33, FLG, IKZF3, NDFIP1, ADCY9, IL18R1, GSDMB, ELK3, GABBR1, OAS2, MUC5AC, CDH17, GLI3, RORA, HLA-DQB1, TLR6, TNFSF4, BTLA, IL2RB, HLA-DOA, IL2, IL4, ZFPM1, PSMA6, STAT6, DOCK10, CD247, GSDMA, HLA-DRA, IL15RA, CCR6, CHRNA2, BCR, ADORA1, SH3PXD2A, BAX, IL5, IL21, ORMDL3, RUNX3, VCP, RAD50, ERBB2, HLA-DQA1, IL6R
